Source: Rummagene, which extracts columns of genes from supplementary tables. Genes are given as human symbols even where the study used another organism, and not in the table's order.

Genes (7): CCR2, CCR5, CD40, CD80, CD86, CX3CR1, SELL
Column: 13045_2017_Article_504.nxml--Inflammatory_surface_maker

Paper: PMC5525309
